Paper: PMC9341510 (part 2 of 2)
Gene lists read by software from the paper's tables and supplementary files (Rummagene). Names were converted to human gene symbols, whatever the organism studied; row order is not kept.

Column: supp_gr.276378.121_Supplemental_Table_S3.xlsx-RPPA_Data-Gene_Symbol
Caption: Supplemental Material
Genes (145): DVL3, TIGAR, STMN1, TGM2, WWTR1, PTEN, ACVRL1, RPS6KB1, PRDX1, CAV1, MYH11, PRKCA, CHEK1, TTF1, BCL2L11, EEF2K, PDK1, TFRC, ACTB, SETD2, MAPK9, STAT3, VDAC1, GSK3B, SNAI1, ADAR, PARK7, ERBB3, RICTOR, HSPA1A, ERCC1, KDR, LCK, EIF4EBP1, ANXA7, KIT, YWHAE, YWHAZ, INPP4B, GAB2, FOXM1, MAPK1, CDH1, BAP1, CDK1, ERRFI1, PRKAA1, CDH3, TP53BP1, BCL2L1, MS4A1, PGR, MRE11, RAD51, FN1, ACACA, XBP1, SMAD1, MSH2, SRC, BRAF, ANXA1, YBX1, ASNS, NRAS, FOXO3, MET, IGFBP2, SRSF1, MSH6, PREX1, BAK1, PXN, GATA3, PIK3CA, TSC2, CHEK2, CCNB1, NOTCH1, SMAD3, EIF4E, PCNA, EEF2, YWHAB, ATM, CTNNA1, VAV1, CASP8, JAK2, XRCC5, RPTOR, COL6A1, BID, SMAD4, FOSL1, PIK3R1, ESR1, CDKN2A, XRCC1, EGFR, CCNE2, MTOR, SCD, BAX, MDM4, RAF1, ETS1, BIRC2, PDCD4, STAT5A, GAPDH, BCL2, FASN, MYC, ERBB2, RB1, PECAM1, CLDN7, PEA15, CCND1, ITGA2, CCNE1, MAP2K1, BECN1, TSC1, DIABLO, BRCA2, SQSTM1, CDH2, CDKN1A, NRG1, VHL, TP53, DIRAS3, IRS1, SERPINE1, NF2, CDKN1B, MAPK14, RAB25, SYK, CTNNB1, RAD50, RBM15, YAP1

Column: supp_gr.276378.121_Supplemental_Table_S3.xlsx-Yeast_Data-Human_Gene
Caption: Supplemental Material
Genes (735): MPI, OTUD4, CHAF1B, THEM6, CMSS1, FNTA, TYW1, OXA1L, PHF5A, ELP4, KRI1, PRPF19, ORC5, LSM1, EDF1, DPH2, TRAPPC3, POLR3E, SYDE1, NDUFAB1, ACO2, DPM1, GPN1, ZNHIT1, WDR82, CCT5, SNRPB, POLR1A, FARS2, YJU2B, RPS15, CPSF3, RICTOR, MRPL4, DHX8, SURF6, XPC, PFDN4, MCM5, TTI1, PSMA3, CDC123, HSPE1, MCM7, MAK16, EIF2B2, CSTF3, XRCC6, PSMC2, UQCC1, EXOC8, LENG8, MRPS5, SNRPA1, NDUFA9, DHX37, GDI2, GMPS, UTP15, MCM3, RFC4, LTV1, GCSH, REXO4, SNU13, TYMS, POP1, NOP9, ARMC8, WRNIP1, GCLC, PFDN5, XPR1, HTATIP2, TAF11, CCDC25, MLH1, BRIX1, DEPDC5, ALDH5A1, UROS, CCT3, RPN1, CKAP5, DCP2, RRS1, NAA20, NAA25, RSL24D1, LTA4H, XPNPEP3, NGDN, NCBP2, ERCC4, IWS1, RPL3, INPP5B, MRPL28, POLR3H, CPA4, PFDN2, RANGAP1, AMMECR1L, CDK9, RTN4IP1, NGRN, VPS35, MGLL, NOC3L, POLR1B, NUBP2, PRMT5, ADSL, RPF2, TRRAP, MVK, COG3, EMC3, NFX1, MTHFS, NUF2, PTRH2, BOLA3, ZNHIT6, BOLA1, ERCC2, SMARCAD1, DDX51, QRSL1, RRAGA, PSMB1, NGLY1, VAC14, TDP1, MYBBP1A, WDR1, ERCC6, KAT5, ORC2, RNF10, SMC6, NEMF, ORC4, PRDX5, XRN2, PBLD, SMC4, TANGO6, DRAP1, GTF2A2, UBE2J2, ELAC2, POLR2K, UQCRQ, MED6, PPOX, SAMM50, TSR3, INO80C, LIPT2, EMC2, AKAP10, AP2M1, CDC73, GGT7, CCT8, DDX18, KTI12, TOMM22, TRMT10C, NF1, SEC22B, ATG7, CRAT, MECR, CRCP, RIOK1, STX17, MAP2K7, GTF2B, GPATCH1, SLC22A23, UTP20, NIT2, CAD, TRAPPC10, COG6, NOB1, PFDN6, AFG2A, BUB3, MOB1B, NOP10, DDX31, COG4, TRMT13, PPID, SRP19, POLR2F, EXOC4, PAN3, UQCRFS1, PSMB2, GSR, DHX30, SUPV3L1, VPS18, DLAT, LSM2, YARS2, NPLOC4, OAT, GRWD1, URB1, HAAO, MRPL43, DPP3, LTN1, NAT10, KMT2B, PIF1, ENDOG, DHFR, SPCS3, PNPLA6, PGRMC2, DPYD, DCTD, CTU2, WDR18, PSAT1, TIMM50, ALKBH8, TRUB1, CCT7, TAPT1, TEX2, TPT1, KDSR, DCAF13, CNOT3, GDPD3, LEO1, NUP133, SUCLG1, EXOSC3, GTPBP4, GTF2H4, PLAA, FDFT1, WDR46, TUFM, BECN1, SCYL1, BMS1, HARS2, EARS2, AGL, SC5D, KIF11, NOP58, PNP, POLE, IDH3B, PCNA, STX18, NPRL3, NVL, SNRPD2, MOCS3, RABGGTA, CHMP3, POR, RBM19, ELOF1, EBNA1BP2, ASS1, ATG3, AAR2, MRPL22, ATP6V0D1, MRPL47, POMT1, POLG, CYP51A1, USP7, ETFA, ACTR5, XPOT, RRP9, EXOSC10, PI4KB, STK16, EMG1, GPCPD1, SF3B1, PI4KA, DUT, WDR6, CYC1, ABHD13, MTG1, ESD, ADAT3, TRMT11, TRMT5, ADI1, PPTC7, EIF3C, NDOR1, FDPS, ORC3, NIP7, KLHDC4, RPS20, NTMT1, SKIC3, POLR2L, IST1, CIAPIN1, GGPS1, PPCDC, SF3A1, SBDS, COQ9, SPTLC1, SSU72, ARPC4, CLPX, ALG1, RNMT, DUS1L, ERN2, POLR2B, IDE, SLC25A35, DHX33, RFC5, MCM2, ATP6V1H, ELP5, CDC45, GNL2, IMP4, CETN3, BYSL, EXOSC1, WDHD1, GTF2A1, POLR2D, H6PD, AP3D1, RAD54B, EIF3B, PNO1, ALG3, PEX1, GFM1, HSD17B7, HPGD, SUPT5H, AVL9, ARFRP1, ALG8, ERCC3, DDOST, PDCD11, RNASEH1, HDAC9, PDPR, TPK1, DUS2, TRMT112, UPF1, ARPC3, SRP54, NMD3, TRNT1, DNTTIP2, ERMP1, ZCCHC7, METAP1, EIF3A, SNRNP70, TNPO3, PWP1, SH3YL1, ITPA, SPRYD3, POLR3B, KIN, ALDH4A1, DDX27, ACTR8, GLRX5, SMPD2, CMPK1, SKIC2, ATP13A1, UBE2H, GLOD4, CENPE, FH, OSGEP, LIAS, NUP98, KIFC3, EXOSC2, RPL9, WDR24, EDC3, ERGIC2, MDH2, RUVBL2, CRYZ, PSMA1, GTF2H3, ERCC1, PNPO, EIF2B3, WDR33, BDP1, PSMD6, NXF1, GPI, TIMM23, ALG5, SDHB, SLC25A10, MELK, YKT6, UTP25, EFTUD2, ENTPD4, RFC3, DENR, CDS2, ABT1, ISCA2, GTF2E1, DAD1, TIMM44, RRP12, SIRT2, ADK, RPLP0, TMEM165, GAR1, MRPL17, DDX56, RPL38, MRPL46, IARS2, TTC27, OGFOD1, REXO2, RAE1, MRPL11, RPTOR, PEX6, NSF, FECH, TBL3, NSUN5, NOP56, DARS2, BCKDHA, GPN2, TSEN2, ELP3, GLDC, RIOK2, EIF2S2, UPF2, SUB1, EIF3I, ETF1, EIF5, ATP6V1D, NCBP1, CPSF2, CWC25, DPH1, DDX49, MRPS9, IDH3A, PIGO, MTAP, GTF3C5, MRI1, DHX16, MSRA, RNASET2, SUZ12, APIP, ADRM1, OXSM, CCS, TAF9, UTP23, PSMC6, EXOC7, TRMT6, COQ5, IPO4, PA2G4, PMPCB, RPF1, VPS53, PSMB3, COX15, MIOS, THADA, LARS2, MMS19, POLR3A, CDC16, UNG, POLE2, ACAT1, MVD, RPS5, ALG11, MIPEP, PLRG1, COQ3, TUBGCP2, TIMM17A, OPLAH, PSMD1, ATP6V1E1, TAF13, DDX17, MCM10, EIF5B, LSM4, SDHD, TATDN1, PBRM1, SPCS2, PRDX6, WDR89, MSH2, ANKFY1, TRIP4, VPS4B, MRRF, NCAPH, TBL1XR1, RPP30, C1QBP, COX11, CMBL, ADSS2, CHMP1B, PDHB, DDX10, CHML, POLR3C, IDI1, XPNPEP1, ISY1, CLP1, TPRKB, CDC23, GTF2E2, POLD2, CTH, HEATR1, PRODH, NUP35, MRPL2, MDN1, COPE, GFM2, ALG9, CCDC47, POLA2, SHPRH, CCT2, DUS3L, LSS, TRIT1, VPS16, TIMELESS, POLR1C, COX5A, ARPC2, YME1L1, MRPL15, METTL18, ENOPH1, LSM7, KMO, SEC24D, RANGRF, MRPS2, HSPD1, PAPOLA, SLC39A11, MORF4L1, PPCS, DPP4, PEX13, CRNKL1, NSA2, FEN1, MPPE1, NAMPT, NOC4L, RPA1, CNOT9, DNAJA2, VPS29, HAT1, COG5, MRPS14, NDC80, PIN1, CDC27, COX6B1, ARL1, GSS, SEC63, MRM1, EIF2B1, BOP1, RPL32, IBA57, ATPAF2, ATPAF1, PSMD2, NOC2L, TMA16, MRPS7, RPIA, SEC62, AAMP, CNOT4, MCM4, NPC1, PSMG2, DCAF7, ZC3H15, WARS1, SACM1L, TUSC3, PIK3C3, GET4, PRPF8, PMPCA, SLC25A26, KDM6B, RPS12, ASL, GLUL, IPO11, SARS2, WDR36, SRP68, DPH6, CTDP1, SF3B4, UBE2G2, IMP3, ETFDH, STX16, LSM12, EDEM1, PDCD5, BLMH, KPNB1, CTR9, DDX24, RAD50, ASNSD1, SYMPK, NOM1, DDX47, TRMT2A, PARS2, CHCHD4, SRP72, DDX11, COG8, ZNF593, DPH5, POLR1H, DIS3, KYNU, RPE, ASH2L, CDIPT, RABAC1, TAF7, RPL5, TMEM97, BLM, ERGIC3, EIF2S1, NFU1, TAF4, POLR2H, PSMC3, PRIM1, DNLZ, RRP36, ALG12, POP4, POLR3F, GBE1, RAD51, DHPS, CHTF18, NADSYN1, NUP85, ZMPSTE24, GPD2, ISYNA1, RPS21, RFC2, EFR3A, BTAF1, MRPL16, NAA35, SMC5, SEC13, STAG1, POLR2E, PTGES3, PGM3, PRIM2, PDCD2, TRPT1, BLVRB

Column: supp_gr.276378.121_Supplemental_Table_S3.xlsx-Yeast_Data-ENSG
Caption: Supplemental Material
Genes (738): RPL38, EFR3A, UBE2H, MRPL17, MVK, VPS16, GTF2A1, UPF1, VPS35, NOC4L, EIF3A, CDC16, OTUD4, DUT, EBNA1BP2, GPN2, IMP3, CRYZ, POLR1C, EMC3, DPP4, NUP85, SCYL1, PMPCB, SDHD, EIF5B, POLR3B, SEPTIN7, LEO1, ERGIC3, PIN1, ANKFY1, RNASET2, ZNHIT1, MTAP, EXOSC2, PGRMC2, KLHDC4, CRCP, DPM1, BOLA3, NOC2L, POLR3H, NCAPH, STK16, KPNB1, UTP15, ASS1, UTP23, LARS2, TNPO3, CYP51A1, BYSL, SPCS3, DIS3, ENOPH1, SPRYD3, ERMP1, SYMPK, MECR, XPNPEP1, TRAPPC3, PAN3, EIF3B, MCM2, YME1L1, HPGD, MGLL, URB1, GFM2, GTF2H4, SEC13, RABGGTA, RAE1, TDP1, TTC27, CMPK1, ERN2, CHMP1B, NOP58, CDC27, CCT5, GTF2E2, SARS2, PEX6, MCM5, POR, SRP72, RNASEH1, CTU2, MRPL4, UTP20, DCP2, DNTTIP2, GAR1, APIP, ASNSD1, EIF3C, DHX16, RPS5, SLC25A10, PIGO, PEX13, STX17, ISYNA1, DDX47, NIT2, TRPT1, SMC5, EFTUD2, PBLD, GMPS, IDE, ARPC2, COPE, SSU72, RPP30, TPK1, NADSYN1, GLUL, QRSL1, NDUFA9, TUBGCP2, SPTLC1, LTA4H, BECN1, TUFM, COQ3, MOB1B, COG5, TRMT5, PRIM1, RBM19, NGRN, OXSM, TIMM23, CTR9, CCT8, MRI1, STX18, TAF13, LSM4, HEATR1, DCAF7, TAF7, SH3YL1, MIOS, GNL2, POLE2, RPTOR, ETFA, SLC25A26, RSL24D1, ESD, ARPC3, AMMECR1L, MRRF, SC5D, EXOC7, NAA35, TSEN2, YARS2, PIK3C3, ALG1, METTL18, PDHB, PSMB3, TBL3, EXOC4, CCT7, RPA1, TRAPPC10, CTDP1, NSA2, DDX51, RPF1, TRIT1, PWP1, MAK16, VPS4B, EARS2, VAC14, HDAC9, TIMELESS, USP7, ORC2, TAF9, AP3D1, NIP7, PSMG2, MRPS2, PFDN5, WDR33, UTP25, NUF2, XPR1, H6PD, PSMD2, DEPDC5, KMT2B, SACM1L, UBE2J2, MRPS14, RRAGA, LIAS, EIF2S2, GGPS1, EXOSC1, NOM1, CDC23, MRPL11, WDR89, MTG1, ASL, CCDC25, TUSC3, POLE, ELP4, CPSF3, NAA20, PIF1, BDP1, CCT3, SRP68, XRN2, RPF2, IARS2, UPF2, SKIC3, GTF2H3, TEX2, UQCC1, TIMM44, MAP2K7, SKIC2, BCKDHA, RPL9, NSUN5, GGT7, POLR2B, PSMC2, ORC5, POLR3E, PA2G4, MCM10, XPOT, TMEM165, PARS2, NPLOC4, DDX27, CHAF1B, SEC22B, DUS3L, WDR24, NOP56, LSM2, COG6, PI4KA, SNRPA1, KIFC3, PPCS, DDX18, TBL1XR1, TRUB1, HAT1, DCAF13, TRMT13, BUB3, RPS20, DPH1, ABHD13, DDX56, GPATCH1, VPS53, GTF2E1, HSPE1, EDC3, WDR36, SLC39A11, DHX8, SUZ12, GLRX5, IDI1, MRPL2, KIN, RIOK2, LTV1, EIF2B2, POLD2, RTN4IP1, EIF3I, ALKBH8, RPN1, WDR6, CIAPIN1, NUP98, PSMC3, TAF4, ALDH5A1, LIPT2, GTF2A2, RPE, NPC1, KDSR, LSM7, MYBBP1A, CWC25, CNOT9, IST1, DRAP1, RANGAP1, WDR18, RICTOR, SLC22A23, ATP6V1E1, CCDC47, DARS2, CRNKL1, EDF1, TOMM22, MRPL43, HAAO, ADSL, DPH2, RPL5, MCM3, NPRL3, RFC5, NMD3, PRDX5, MMS19, NVL, ELAC2, GDI2, KDM6B, PPCDC, TRIP4, AKAP10, PRMT5, DCTD, DUS2, EIF2B3, XPNPEP3, CCS, PRODH, BMS1, RPS12, ABT1, POLG, TTI1, PHF5A, TRMT11, MRPS9, NAMPT, REXO4, AAR2, SRP19, MVD, CTH, ERCC6, IPO4, ADAT3, STX16, CDS2, RAD50, CDC45, ELOF1, KMO, PCNA, SUPV3L1, HTATIP2, TATDN1, COQ5, CNOT4, POLR2L, DENR, NAT10, NOP9, GSS, ERCC1, ALG9, PDCD2, CHCHD4, BOLA1, DPH5, ALG12, TMA16, COG8, CMSS1, SF3A1, ATPAF1, WDR1, CENPE, ERCC4, GFM1, ZNF593, EXOSC3, KTI12, BLVRB, FDPS, MPPE1, FNTA, ACTR5, ETFDH, SBDS, NUBP2, COX15, KIF11, SNU13, ETF1, UQCRFS1, OXA1L, PLRG1, GPCPD1, AAMP, ELP3, KYNU, TSR3, RPL3, RPIA, GTF2B, NDOR1, CNOT3, COX5A, NFU1, CLP1, MLH1, EMG1, CYC1, CHML, NXF1, RPL32, SHPRH, PFDN4, INO80C, TRMT6, POLR3C, GBE1, GET4, PRDX6, TIMM50, PEX1, PDCD5, WARS1, MED6, RRS1, MRPL46, ALG11, LSS, LTN1, RFC3, RIOK1, RAD51, AP2M1, SF3B4, CAD, NCBP2, UQCRQ, SF3B1, TPT1, REXO2, RAD54B, OGFOD1, EXOSC10, ISCA2, POLR1A, DDOST, WDR46, POLR2E, DAD1, SIRT2, MRPL15, THADA, ENTPD4, SMC4, PNP, ZC3H15, PSMA1, PTGES3, LSM12, POLR1B, DDX11, ACO2, PDPR, ERCC2, BTAF1, CPSF2, HARS2, RABAC1, ORC4, GDPD3, ASH2L, POLA2, ADRM1, C2orf76, PFDN2, RFC4, UBE2G2, TMEM97, ARL1, NSF, ITPA, VPS18, SEC62, NF1, TRRAP, PRPF19, NUP35, PAPOLA, CDC123, YJU2B, SLC25A35, NAA25, COX11, RNF10, BLMH, SMC6, DLAT, ADK, PNO1, TAPT1, ALG8, NEMF, PDCD11, MRPL16, MPI, MDN1, SURF6, RNMT, RANGRF, AGL, DHPS, EXOC8, MRPS7, PPOX, FARS2, TYW1, METAP1, ZNHIT6, CDC73, UROS, CKAP5, TRMT112, AVL9, POLR3F, ATG7, MTHFS, TRMT10C, KAT5, ALDH4A1, PNPLA6, XRCC6, WDR82, MSRA, ENDOG, ZMPSTE24, SPCS2, RRP9, CHMP3, SNRPD2, ACAT1, RFC2, WRNIP1, NFX1, DNAJA2, COQ9, IDH3A, EMC2, TPRKB, RPS21, POP4, CLPX, YKT6, ATP6V1H, CRAT, GPD2, NOC3L, ORC3, LSM1, BOP1, ARFRP1, MSH2, MELK, AFG2A, DDX10, NOP10, NTMT1, GTF3C5, PLAA, ELP5, ATP6V1D, DHX33, NOB1, ATPAF2, OAT, MRPL22, FH, TAF11, NGLY1, GLDC, SAMM50, XPC, C1QBP, CDIPT, PPID, NCBP1, ADI1, NDC80, INPP5B, UNG, MRPL28, PRPF8, PSMD6, SNRPB, GCSH, SUB1, PTRH2, POLR1H, ALG3, ALG5, SYDE1, STAG1, GRWD1, EIF2S1, TYMS, IMP4, POLR2K, DHX37, RUVBL2, PSMB1, ADSS2, MOCS3, BLM, TRNT1, OPLAH, CDK9, ERCC3, COX6B1, WDHD1, PSMA3, DPP3, CMBL, ISY1, IPO11, SUCLG1, DPH6, FDFT1, DDX49, MORF4L1, ARMC8, LENG8, RPLP0, ATG3, CHTF18, EIF2B1, PSAT1, GPN1, GPI, GCLC, DDX17, HSD17B7, TRMT2A, IWS1, CSTF3, ERGIC2, KRI1, DPYD, SUPT5H, SRP54, TANGO6, MDH2, CETN3, PMPCA, POP1, BRIX1, ZCCHC7, NDUFAB1, PPTC7, RRP12, CPA4, HSPD1, SEC24D, PI4KB, PBRM1, MIPEP, OSGEP, DHX30, GLOD4, EDEM1, ARPC4, GSR, DUS1L, DDX31, SMARCAD1, PNPO, RPS15, PGM3, MRPL47, NUP133, ATP13A1, POLR2D, PRIM2, PSMD1, POLR2H, MRPS5, POLR3A, DDX24, COG4, SNRNP70, IBA57, FEN1, SMPD2, PSMC6, GTPBP4, PFDN6, ERG28, FECH, ACTR8, ATP6V0D1, POLR2F, POMT1, MRM1, EIF5, PSMB2, DNLZ, IDH3B, CCT2, DHFR, THEM6, NGDN, VPS29, MCM4, MCM7, SDHB, TIMM17A, COG3, SEC63, RRP36

Column: supp_gr.276378.121_Supplemental_Table_S3.xlsx-Yeast_Data-Yeast_Gene
Caption: Supplemental Material
Genes (395): LSM4, ALG1, SUPT5H, MRPL22, BECN1, SMC6, ZMPSTE24, NUP35, UTP23, CDC27, SMC5, ERCC6, CDC16, DDX47, SUB1, MRPL17, VPS35, EXOC4, NR1I4, RFC5, CCT2, EXOSC1, IMP3, MED6, SUPV3L1, VPS18, COG3, NAA35, XPR1, COG5, HSPE1, GTPBP4, NUP133, SMC4, PNO1, NR1D1, NAA25, PWP1, EXOC8, GAR1, RUVBL2, FAU, CTU2, MDH2, AFG2A, OGFOD1, TRIM33, ABCG2, TRMT5, RFC4, DNLZ, CLP1, RPF2, PIK3C3, XPC, ISYNA1, EDF1, NFU1, ALKBH8, TRMT112, PEX13, AVL9, TIMM44, RIOK1, METTL18, COQ5, MLH1, COG6, ATPAF1, VPS4A, DAD1, TAF11, ZCCHC7, IMP4, GTF2H3, VAC14, CTR9, NUF2, COX11, LSM7, MRPL10, DPM1, VPS16, TAF13, POP4, CDC23, TRAPPC3, PDCD11, COG8, MRPL4, RRS1, INO80C, HSPD1, WDR82, YJU2, POLR2H, NOB1, POLR2E, CETN3, UTP15, TGFBR1, NMD3, CWC25, TAF4, CCT5, IBA57, PRPF19, VPS29, DNAI1, ALG11, POLR2B, RANGRF, CACNB3, RIOK2, EARS2, MRPL16, SMPD2, DENND2B, REXO2, CCT3, NEMF, ELP4, RPLP1, IDH1, SRP54, XPNPEP3, NSF, CDC123, SRP72, TBL3, RPL3, NSMCE3, RAD1, TSEN2, RRP9, CTDP1, ISY1, MCM2, TSR3, C2orf76, AIM2, BUB3, SRP68, CIAPIN1, DHX8, SLC17A1, LSM12, TAF9, CCT7, PIF1, RAD54B, SSU72, GLRX5, OXA1L, GSX2, NOP10, PPARD, GSX1, WDR36, DPH6, ERCC1, MRPL51, ATP6V1D, EXOC7, RFC3, MTG1, HEATR1, ERG28, TMEM171, CCT8, DUS1L, EXOSC3, WBP1, POLR2D, NIP7, POLR3K, LSM2, MAS1, RPL32, ATP6V1H, NENF, TUBGCP2, TMEM165, ISM1, ORC4, PCM1, IST1, KDM5B, ACP1, UBE2H, EBNA1BP2, NCR1, GET4, RFC2, DPH1, LEO1, COQ3, RPS12, RPS15, SAMM50, ALG5, DUS2, OTUB2, UTP20, PEX1, ERN1, ARMC8, UTP25, EDC3, NDUFA9, MCM3, RPH3AL, NSA2, ORC5, GDI1, COQ9, MRI1, TIMM17A, YKT6, RAD51, MRPL19, CD226, KTI12, ORC3, SEPTIN9, MCM10, DIS3, TIMM50, ATP6V1E2, SNRPD2, SPTLC1, RTP1, SBDS, RSL24D1, PMPCA, TRMT11, ABCC4, ADAT3, RAX, NOP56, MECR, BMS1, NXF1, VPS53, RTCA, FOSL1, DUS3L, ALG8, MCM7, CDC45, POP1, HSPA9, LAP3, UQCC1, POLR2L, DPH5, DNTTIP2, AAR2, PTH2, GPN2, RABAC1, SNU13, BTAF1, HAT1, WDR46, GDE1, POLR1C, COX15, LSM1, RRP36, DPH2, TPRKB, RNH1, ACO1, MOCS3, RPTOR, KRI1, TYW1, RPN2, EIF3B, TNNI3, OSGEP, TPT1, TAF7, MRPS5, TRUB1, CHCHD4, UNG, TRIT1, CDS1, RPS20, MRPS9, ALG3, RPS5, EMC2, MDN1, ARL3, DHODH, GRWD1, ARG1, ISCA2, PEX6, MAK16, RRP12, PTPN13, TRMT10A, BDP1, DHX16, RPF1, HAS1, POU3F3, ATG3, EXOSC10, TTI1, MCM5, SACM1L, SEC63, TIMM23, ATPAF2, PLAA, IDI1, TMA16, REXO4, TRAPPC10, POLR1A, FDFT1, NPLOC4, RAD50, NOP58, MCM4, ADI1, EMG1, NUP85, FGF6, OXSM, DCP2, ELF1, VSX2, ORC2, NOP9, DLGAP2, LTV1, VTA1, UQCRQ, CPA1, PRMT5, SEC13, PCSK2, MBD5, KCNH2, PLRG1, PSMC2, PAN3, GLO1, MMS19, PPARGC1A, NCBP2, SOFU1, GTF2H4, RPN1, CDC73, MSH2, RPL38, MRPL24, TRNT1, NGLY1, CNOT9, SSPN, SURF6, MRM1, NQO1, WDHD1, POLR1B, NPR3, RPL5, ALG12, TOMM22, IDH2, URB1, COG4, SF3A1, SEC62, NGDN, MAP2, RPLP0, SEPTIN7, ATG7, SKIC2, ALG9, TDP1, ARL1, CHL1, ELP3, ERBB2, CDIPT
